Gene lists read by software from the paper's tables and supplementary files (Rummagene). Names were converted to human gene symbols, whatever the organism studied; row order is not kept.

Genes (11): TRAF3IP2, IL12B, TNIP1, MGAT5, ERAP2, IL23A, NFKBIZ, ERAP1, AIM2, LCE3D, PTTG1
Column: fgene-10-00395.nxml--Psoriasis

Paper: PMC6509197
